Paper: PMC12546756
Gene lists read by software from the paper's tables and supplementary files (Rummagene). Names were converted to human gene symbols, whatever the organism studied; row order is not kept.

Column: mmc1.pdf-6-NPHS2
Genes (10): INF2, TRPC6, COQ2, SMARCAL1, LMX1B, COL4A5, COQ6, MYO1E, WT1, LAMB2
